Gene lists read by software from the paper's tables and supplementary files (Rummagene). Names were converted to human gene symbols, whatever the organism studied; row order is not kept.

Genes (2473): PSAP NACC2 ADM NINJ1 CDC42EP3 SNAPC1 RTF2 PIK3CD ATP6V1A PLXNA1 HELB PLEKHO2 SMAGP EMILIN2 PLB1 RNASET2 PHTF1 ARL11 IL18RAP CYBC1 OGT STX5 ZNF846 CSRP2 SRPK1 ATP11B SERINC1 PXN SH2D3C RCC1 SH3RF1 NRROS ZNF429 MTMR14 TADA2B TBC1D10C ARL5B CCDC159 MTX1 TMOD2 GPR84 PDK1 ULBP3 ICOSLG LIN7A FKBP5 RAB5A SLA RNF115 GNA13 TMF1 MOB3C PHF20L1 POF1B LGALS8 SPTY2D1 MAN1C1 MBD6 CREM B3GNT5 BCL3 ANKRD44 FOXA1 ABAT RND3 TANGO2 DSG3 SELENOT VPS8 CMAS SMAP2 NEDD9 PIGB SERP1 ACOT9 DICER1 RNF144B STARD8 MAP4K2 RINL ATP11A PPARA DAZAP2 CYRIA PCYT1A FHL2 AXIN2 SYNE3 PRKAR2B ANLN RNF216 VEGFA ITSN2 ACSL1 INSIG1 XRN2 SIPA1 MINDY1 ALDH1A3 TLR8 PPIF CD84 STARD3NL IL4R HCAR2 TGS1 KCNJ15 KIAA0825 CYP26A1 COL13A1 LRATD1 PTPN13 RTN3 TOR1AIP1 RRAS2 GGCX HOMER2 LMO4 CTDP1 UBXN4 NR4A3 STXBP3 SLCO3A1 SAFB FEZF1 DOCK4 ATXN1 HIVEP2 LYPD3 SF1 THRB RNF41 ARPC2 NRDC MAML1 DDX3X SLC12A9 SLC26A8 MKNK1 TM6SF1 ZNF646 MEGF9 RAB8A NLRP6 MYEOV MGAT4B CPD CAPN5 HPDL KRT6A SLC15A3 REM2 VMP1 TPM3 MYO1G GLIPR1 ELL RAI1 SH2D4A PTRH2 CD163 NCOA2 EPS15L1 IFNGR1 HVCN1 PLPP3 AQP9 MAP1LC3A ITGAM PPIP5K2 NKX3-1 SMCHD1 ZFYVE21 TOR1AIP2 ZC3H3 NCF1 PIP4P1 KIAA0040 IMPDH1 CRYM RNF146 CHRNA10 RENBP INAFM2 TMEM71 TIFA NFYA SLC16A6 NAPA AP5Z1 SPCS3 ZBTB18 KAT2B COXFA4L2 CNKSR3 GTF2A1 PBX2 PPP1R3D LRP1 RAB8B HIC1 GMIP CD33 VIM CD83 MAL2 OCIAD2 RNF130 ATF6 CPSF7 TDP2 JRK SBNO1 TGIF2 P2RY13 RBFOX2 RNASEL PIM3 FOXA3 KXD1 SH3KBP1 AKIRIN1 TRIB1 C1QA PALM DPEP3 SLC24A4 DEPTOR RALB ERP44 TIMP3 CTSS PBXIP1 IL1RAP ADPGK MAST3 WDFY4 FCGR3B TRIM27 TRA2A CIC AKAP17A ARHGAP35 ELMO1 PURB ARMCX3 ARL8A TMEM238 MBOAT7 IRF1 LAT2 ATP8B4 SACK1C SERPINB1 USP46 NBN OSBPL2 LRG1 DYSF AFTPH BTN2A1 MLKL ME1 SLC6A6 SLC60A1 SORL1 FCGRT CTDSPL KCTD20 ZNF860 THBD TMEM131L ATM ABCA7 MYH9 INKA2 ZSWIM6 PDK3 EPB41 FPR3 CSF1 CCNI ITPKB FURIN KDM2A PNPLA8 NBEAL2 LMAN2 SLC44A5 DDIT3 AP1S2 NLRP3 RORA GTPBP8 PAIP2 TOLLIP BASP1 IL17RA CASC3 FLNB RBM23 SOWAHB GPR87 CD4 BEND7 PTPRC MAPRE2 CA4 DOK2 IKZF5 RRP12 USP3 CEP19 MGAT1 CHD1 STAT5B EI24 LYSMD2 AREL1 WASL ICAM1 SCGB1A1 DNAJB9 NXF1 EPHX1 LMNB1 CAB39 PPP1R15A CST1 TFCP2L1 TOMM40L ZNF276 KLF2 ZNF319 TPD52L2 DAPL1 FMNL1 MYOF WTIP GIT2 MGAT3 AZIN1 BICD2 CTSA SNAI1 SBNO2 RAPGEF5 ICAM3 ZNF274 IRAK2 EZH1 CST7 SEC22B RIN3 TNFAIP6 DHX35 STAB1 SLC12A6 TAOK3 KCNS3 PIK3C2B PPP1R18 CCL3L1 PATL1 TREML4 ACAA1 WNT10B LYZ SERTAD3 PAK1 THOC5 UPK1B ELAPOR2 PER3 AKR1B10 TIMP1 ALPK1 SERINC2 RGL2 SRA1 BCAS1 ARHGDIB MAPK1 ALOX5 ANKRD12 STX3 NECAP1 LPAR2 OLR1 SLAMF7 CHIC2 CD302 OGA NPAS2 RILPL2 SLC9A8 CDK19 ZNF106 CTNNA1 IL18BP SELL PDE7A CSF2RA CFL1 DNAJC3 PDS5B CD14 SP3 LYPD6 STK17B CBX7 LYPD6B RASSF2 CTSZ SH2B3 AGR2 MMP15 PISD GNAI2 KIAA0930 TMUB2 TMEM45A PCP4L1 AOC2 ADGRE2 SPI1 DDX59 RGS18 CFLAR CCL4L2 LILRA2 VCPKMT MFNG CD44 CAPZB FNBP1 STS B2M PFN1 TTN KCNJ2 ANGPTL2 PIK3CG C1orf162 TOPORS ASRGL1 FLNC WIPF1 KCND3 MAP3K8 DDIT4 TLE2 CX3CR1 ABCA2 ZNF117 UGGT1 PADI2 ARHGAP26 C16orf54 PLCL2 ID4 CBL PARVG PRKACA RILPL1 LRRC1 EGLN1 MAGED1 MMP28 TLE1 SAMTOR ETF1 STARD4 NLRP1 IPMK KIZ HIPK3 MOB3A WDR45 SEMA4A AKR1C3 TNIP1 H2BC18 SNAP23 RAB27B DNM2 WAPL MED13L TLR1 TKT PCNX1 SRPK2 SH3PXD2A ZMIZ1 MLLT1 CD93 EYA3 THRAP3 PIM2 MTUS1 MYO1F DPEP2 TM2D3 SDF2 IL19 MEGF6 LRRFIP1 NRBF2 NMB CCR2 FAM91A1 RASSF5 SETX CHST7 MSL3 NUP214 C1orf116 FHIP1B MFAP3L B3GNT3 TMEM54 LCP2 CREB5 GARNL3 FERMT2 KAT8 SIGLEC14 MARF1 AGAP2 MAPK13 UIMC1 PPT1 BACE2 REPS2 COBLL1 KPNB1 USP36 GCA FRAS1 GAB3 RBM25 GOLM1 MAP3K11 LRCH4 HSPA1B AGER PDE10A MUC2 EXTL3 CCNY ZFP36 AHCTF1 MS4A4A MXRA5 NFKB1 PUM2 RTN1 IGSF6 NFKBID NEK7 BNIP3L PHF21A PLEKHA2 TUT7 LDHA NECAB2 RAB31 MAPKAPK2 TNRC6B DHX34 SPOP EBF4 KNOP1 NAGK STX7 GTPBP1 TNFSF8 ZBTB7C PRAM1 ETV5 ELF3 VASH1 AGFG2 P2RX1 SOCS3 ALDH3B2 PTMS PHKA2 CREBBP LTA4H ZNRF1 DENND3 ANO7 CMTM2 TTLL4 RB1 TRIM25 OGFRL1 JADE1 RAP1GAP2 ABHD13 ARAP1 RNASE6 RICTOR RHOB NUP205 HMGCS2 BOD1L1 MIDN MPPE1 ARPC5 SH3BGRL3 MEF2D BHLHE40 TAGAP LHFPL5 CNNM1 DISC1 TBL1X WSB1 MYO1B PLEKHN1 RUBCNL KRT7 TINF2 SLC35G1 DUSP1 NUP98 HPCAL1 HPGD NUP58 CELSR2 GRINA CASKIN2 KLHL15 HMGCR FRAT1 TET2 GLT1D1 CD300E NAMPT AGFG1 SOX15 RERG FCGR2A BRD4 CYP2B6 NARF HYCC2 GATAD2A LSMEM1 CREB3L1 ABCC4 MED12 KIAA0513 OSBPL10 TC2N MYO5A STK17A PLSCR1 LPCAT2 IFFO1 WASHC2C ARF4 NINJ2 APBB3 ZDHHC18 PLA2R1 UNC119 SAMD4A MAN2A2 ZHX2 ANXA2 RIPK4 AP1M1 RLF LYL1 DISP1 METTL9 BMAL1 CDA CPNE5 MCMBP ADAMTSL4 BLTP3B KLF5 SNX10 CYP4F3 ADGRE3 GALNT5 ATP6V1C1 CLK1 UBE2R2 GNS LST1 DTX4 NUFIP2 CDC42EP1 GAL3ST2 CAMSAP3 CYREN AJAP1 TMC8 RELB COP1 QTGAL PITPNM1 PTPN7 GAA ADAM19 EGR2 CCRL2 PPP1R3B MCRIP1 MAN1A1 SMAD3 KAT6A IL1R2 RAP1GAP CORO7 SEMA3B MAP3K5 ELOVL5 SOX7 UNC5B SIGLEC10 FCHO2 IKZF1 ST14 N4BP1 ADCY4 PTX3 LILRA6 FUS ATXN7 RASSF1 MTMR1 MAEA HS1BP3 SOCS6 SSH2 HECA ADIPOR1 CBX4 ITGA5 RAB32 PTPN6 GALNT12 NIPBL IL33 MYD88 HNRNPA3 LAPTM5 CALM3 LBR RBM7 RAPGEF2 PLEKHA6 RLIG1 PLS3 KLHL5 CCDC149 FLOT2 GRHL1 CSF3R TOP3A ALDH1L2 THAP5 ASPG SIPA1L1 CACNA2D4 CLEC4D ADGRF4 SDE2 EPAS1 ARHGDIA MVP EGFL6 HSPA13 FOSB PTGR1 TBC1D15 CROT TACC3 PLCXD1 RRAGC DCTN4 BCL2A1 BICDL1 HSPA1A MID1IP1 TFF1 MCCC2 CMTM6 NDUFAF7 SKAP2 ISG20L2 HPS5 PLIN5 KANK2 PYGL SPATA13 PIGX ERGIC1 NFE2L2 TRAF3IP3 C9orf152 SHOC2 SLC22A1 PPM1B TMEM140 HSDL2 CARMIL1 ZNF326 C9orf72 FAM8A1 ACAP2 GNB1 CASP8 GBGT1 MIER1 CCNT1 CD2BP2 SLC5A12 CCDC71L TPBG GTF2IRD1 SH3BGRL KCTD3 AKAP1 PPP1R12A CPEB4 FOLH1 CCNJL POU2F3 ZBTB11 NCOA4 WNK1 NCF2 AMPD2 FGL2 ZNF641 MPZL3 CDC42SE1 DMXL2 AFF1 PACS1 MTG2 RPGRIP1 PAX7 C3orf62 HNRNPH2 OXSR1 GPR141 FAM114A1 MAPKAPK3 SDC1 RASGRP2 ITGB5 MIIP PIM1 TGFBR1 TNFRSF1A MXD3 ASAP3 MXD1 MTHFS DSG2 TCN1 PGK1 LILRB2 CYP27A1 ZNF493 CIRSR FLI1 FGR CSF1R TCERG1 MAP4K5 MAP1S CCNDBP1 MIDEAS HNRNPC ZNF107 ACAP1 SULT1B1 CARD8 RNF149 RGS19 FUT7 MAFB GOLGA7 HEPH C3AR1 ATG2A CEBPB SHKBP1 CFP KPNA1 CEP63 PIKFYVE LTB4R PICALM EEF1D STX16 FCN1 ADGRG3 FRMD6 ERGIC2 ZFYVE9 FLCN PLIN2 PPP4R2 DDX21 SPP1 CORO1A RHOG CCDC126 VPS18 UBE4B RTN4 USP32 ATG16L2 TXNIP ELF2 NR1D2 ARHGAP5 DGAT2 ARFIP1 SLC15A4 ZNF697 HILPDA PEAK3 RALGDS TBC1D10B MKNK2 KDM1B RP2 PTEN L2HGDH CYBA SERPINA1 PLCD3 ZNF292 SAMD4B FNDC3B DEF8 TSC22D3 AMMECR1 CALCOCO2 CAMKK1 NOTCH1 S100A14 APBB1IP ATG12 FCHSD2 CBR1 EPHB1 XKR8 PAK2 IRF2 HERPUD1 NIPAL2 CAMK2D ARHGAP21 RPS6KA5 CD300LF GMFG VPS35 IVNS1ABP KIAA0232 FAM169A DCUN1D3 FNIP1 BLOC1S6 IPCEF1 RBBP5 AKNA BCL2 CD48 DEF6 LY96 ACOT7 CNN2 NFKBIA PPL CDC20B TRIM16 CXCL16 UBXN2B LRFN1 CYB5R4 ANKRD33B KDM5A MPEG1 SIRPB1 CPQ HNRNPU UPP1 PLEK MYADM GRK6 NHERF2 PPP3CA MTMR6 PRRC2A HDAC4 BNIP2 CRNKL1 WDTC1 MICB NADK PANK4 HSPD1 CCDC120 MYBPH FBRS PPP3R1 FA2H ZFYVE16 PTPN12 DOCK8 MTF1 TMEM64 TMEM176B CACUL1 PLEKHA4 CAP1 CHFR MSMB AGO4 PRKCB VSIG10 APC DEFA3 PLEKHD1 TMCC1 TMEM150C NLRC4 GPD1L ROCK1 TPR ADA2 ANXA6 RAB21 MMP19 CCDC93 FBXL5 SIK3 SOSTDC1 ACTR2 CAV2 RTKN2 RAET1L TAF12 TNF TOX4 CTPS1 CCL20 CSGALNACT2 LOXL4 PROK2 LAMTOR4 LPCAT1 STK4 PTP4A3 ALDOC CYP4F12 ANKRD11 AASS ASXL2 OSCAR LPIN2 C11orf21 HIF1A IFNAR1 IL1R1 ERMP1 NECTIN4 TRIM31 GRK5 NFAM1 NAA10 GLUL RANBP2 ARPC1B PRCP VPS37C STX6 WNT7B LAMP2 ITGB2 EFHD2 PHF12 DSE CSNK1D TMEM171 CUL4B FOXQ1 FAM13B PTPN2 G0S2 SEMA4G MSRB1 N4BP2L2 HSPBAP1 FGD4 ANTXR2 ZNF200 IQGAP1 MEFV EPHA4 BSPRY PLXNC1 SCARF1 CGAS LAIR1 PDE4A PIP4P2 ACSL4 RAB33B SLC7A5 NMI RNF19B KIF3C OAZ1 DDX60L ETS2 CXADR LIMD2 GJB3 MME DHRS13 TYROBP APAF1 SASH3 VCAN ATP6V1B2 TP53I3 FES CAPZA1 GPR132 ELF1 RASAL3 GPR183 RIPOR2 MYH14 MBNL1 GAS7 IL18R1 TNFRSF14 SPATA2L CHD2 TLR7 NFKBIZ IL13RA1 CYLD OSBPL8 MID2 TNFRSF9 BOK ATOSB FCAR AP5B1 FBXW7 SSR2 KATNBL1 CDK2AP2 FMO2 GNE PRSS23 ZEB1 FOXE1 PLEKHB2 TGFBI RASGRP4 FFAR2 MAP3K3 PIK3AP1 VASP UNC13D GRK3 USP15 FOXP4 USP9X CRYZ RUFY1 ID2 THBS1 SERPINB10 NUP153 CLCN7 JAK3 PGS1 GABARAPL1 MTM1 SEMA3A NDE1 HAL LTBR NBPF9 ZNF436 CEP135 RGS2 OSBP2 MCL1 IDS TMEM273 KIDINS220 LRRK2 TAB2 ZHX3 MCCC1 ARHGAP15 WDR91 MALL TMTC1 HS6ST2 TANC1 AMPD3 RAPGEF6 PSD3 SLC8A1 ARHGEF6 NMNAT1 C1QTNF8 SEMA6B TNFRSF1B GALC EDEM2 BMX RBL2 TRPV2 STAT6 IL10RA ITGAX LMTK1 GDAP2 PELI1 ABTB1 NDRG1 NSMAF TPP1 ALDH1A1 PLCB2 PXK ATP1B1 BBC3 ZEB2 CASP1 TMEM167A SLC45A4 LILRB1 CDKN1B MEF2A RARA KPNA4 ZNF394 EIF1 HLA-C WAC PAG1 MNT ZNF331 CELF1 STAT3 MDK CD300A BCKDK PITPNM3 BAZ1A TBC1D7 ENG NIBAN1 CFD RC3H1 CERK ZNF350 SLC25A51 BTG1 GADD45B RAF1 CCDC80 RAB20 NMT2 PMAIP1 C17orf107 ATP6V0B SSR4 CIB2 ATP13A5 NUMB KMT2C NEK6 UBALD2 SLC9D1 AGO1 ADAMTSL3 SIGLEC9 TCP11L1 CDKN2D KREMEN1 ZNF333 CDC73 UBE2W ITM2B HLA-E KDM6B TMEM176A PRODH NQO2 ZNF33A CDR2L LTBP1 HAVCR2 TGFBR2 MS4A6A SKIL ASGR2 BAZ2A HSD17B11 AKAP10 UGT1A8 NLRP12 FGD3 HK3 SH3BGRL2 BTNL8 NR3C1 CAMKK2 DSP TANK HNRNPH3 PTGER4 RNF217 GNG4 LAMC1 PTAFR YPEL3 SCARB1 LIPH PRKD2 RSBN1 LYN ATP6V0D1 ARID3B DBNDD1 IL2RG SLC9A4 RELT GABRP ABCA1 XYLT1 PLXDC2 CARS2 ARG1 TMEM120A ENTPD8 THEMIS2 FERMT1 MYBPC3 PDE1B IL1RN HCAR3 CYFIP2 CCSAP SELPLG NR4A1 LHFPL2 HSP90B1 PSD4 SRP54 IL6R DOCK5 SUCO SLC20A1 ME2 DEFB4A MANF ZFTRAF1 EEPD1 EVI2B ZBTB34 RNF141 RASSF4 KCTD7 ITGAL IRAG2 EIF2S3 TACC1 GRK2 TESC FRAT2 TOM1 CAPZA2 LAPTM4B SERPINB5 VCPIP1 SPDEF CD53 CHST15 ATP6V1D LYPD2 S100PBP PPM1M ST3GAL6 FPR1 JUP SLC38A10 FPR2 STON2 ATP10B ATG3 JOSD1 BAZ2B HAPSTR1 ADCY7 STK10 SUSD6 LACTB FAM168A ATG7 ERI1 MOCS1 CDK11B RNMT HNRNPF CLCA2 SIRPA F5 IRAG1 LSM10 ITPRIP SH3BP2 CSRNP1 PJA2 ZMYM6 ENTPD1 DLG1 EVPL CEACAM3 ARID5A FYB1 HR DUSP4 CCL2 TRIM9 LTN1 LTF KLF7 CR1 CASP4 STK39 PTPRE MLPH RPS6KA1 CEP15 SAP30BP MNDA MARK1 MPHOSPH8 MYRF WNK2 GAPT LASP1 LYNX1 AGO3 PLK3 CELF2 FKBP8 RAB27A RAC2 PPP1R21 FOXO4 SULF2 INAVA SIRT2 MAP1LC3B OTUD5 LONRF3 SPAG9 GPCPD1 CLK3 RFT1 SLC10A5 TMX4 BACH1 NABP1 IER5 POU2F2 GPSM3 ZNF708 TMEM43 RAB5C ADAP2 PRKCI APBA3 RXRA MACC1 AR CAPN2 LANCL3 SLC35A5 LRRC8C DENND4B SARAF SIGLEC5 STAP2 LAD1 ZNF222 PHOSPHO1 TM4SF1 FAR1 EIF4A1 RERE SERPINB3 RAP1A TLE3 OSER1 RAB25 MECP2 IRAK4 CD200R1L ECE1 ARRB2 ARG2 EMP3 CEP170 TSPAN2 ARID4B ARHGEF40 RAVER2 PDLIM7 ALOX5AP PLIN4 IER2 PNRC1 CCDC6 RCSD1 SERPINB4 LAMTOR3 NR4A2 SACK1F ERICH1 CNPY3 MDFI SH3RF2 CTTNBP2NL SVIL NCOA1 PSRC1 GMPR2 GIPC1 WAS ATP12A BID CEACAM4 SMARCD3 LIF CILK1 TSHZ3 SERPINB9 GPR155 MYO5B EGFR ASAH1 RNF44 LIG4 AKIRIN2 SH2D1B UGT2A1 SLC19A1 CEBPD PGGHG KDM3A ADH7 SEC14L1 RGS1 IRF8 NET1 OTUD1 TIMP2 TMEM88 COL18A1 HGD CNN3 ZNF674 CCR1 P4HA1 INHBA RTN2 AMN1 VSIG2 FCGR1A WDFY3 DUSP2 DTNBP1 PPM1L CD177 NIN DIP2B KDM7A MSL1 PPP1CB GNPNAT1 PCMTD1 TFEB ARHGAP19 PPCDC SMARCA1 PPID PHIP TRPV6 LIPN MGAM PSTPIP1 TMCC3 EEIG1 SLC43A3 MYLIP PREB DCLRE1A VENTX YIPF4 ARPC4 CDC42BPB FCGR3A UBE2D1 FEM1B DEGS1 CYRIB SH3BP5 CDC42EP5 ADAR CASP6 CAMP RAB24 PARVB TSEN34 TLN1 ARHGEF1 CHSY1 CXCL8 ERO1B PFKFB3 OSTM1 MANSC1 LUZP1 GIMAP4 MSN KCTD12 PSME3IP1 H3-3B ARHGAP27 NPL FAM50A GALNT13 ARHGAP4 AQP5 TIPE2 STX11 SLC22A15 NFYC SDF2L1 EIF4E3 RFFL ODR4 TFDP2 MORC3 CLEC12A N4BP3 DOCK9 SLC43A2 TNFAIP2 DTWD2 DEK ITPKA TFE3 WDHD1 RAB1A CORO2A HSD11B2 CORO1C PRR13 UBN1 GMDS PLCE1 PTBP3 TMEM185B WWP2 ASAP1 GULP1 AOAH FTH1 KIF1C DNAJB12 ZSWIM5 LITAF SNX18 TNFAIP8 GPR27 MCOLN1 CYTH4 KBTBD11 SLC4A11 TREML2 IGF2R CRKL PCBP1 VSIR EHBP1L1 ST3GAL2 WASHC4 SMAD7 DNAH17 PLCG2 LYST SP140 FNDC3A FAM3B LMNA PIAS1 CTNND1 ARHGAP9 TMEM41A ZBTB48 A4GALT CYSLTR1 MYO1D EXOC6 SOWAHC FADS1 PKP3 TLR5 PLXND1 TRERF1 MTPN QKI DDAH2 CPVL DSC2 PTPRZ1 DNAJB11 TRANK1 GNB2 MMP9 TMEM170B MAPRE1 TRAF3 LDAF1 KLF10 KRT6B PIP4K2A TBC1D2 KLK11 VPS9D1 ARL4D UBE2D3 PCDHGA10 BIN2 APOBR RBP7 EMD CSGALNACT1 ATF2 ADCY3 IL1A PHYKPL GGT6 SLC2A3 ALDOA R3HDM4 FGFR2 RAPGEF3 ZC3H18 HRH2 KCNE1 UBR2 EPN3 HIP1 ZNF267 SHISA2 MANBA FBXL13 RYR1 PITPNA SEC24B PRKDC PRKAR1A SRGN TNFSF13B MYO9B ELF4 PNP TK2 FCER1G ZFP36L2 SIPA1L2 TECPR1 RFLNB PROM2 CHUK VAMP2 FOSL2 ATAD2B BRI3 ATAD2 APOBEC3A STAT5A MDM4 SNRK CLEC2B ALDH3A1 PRAF2 SELENOK CD244 METRNL KMT2B TAGLN2 SMIM29 SYTL2 CD58 NUAK2 CCDC88A TNFRSF10B GSR STX4 SELENON WBP2 TNFRSF10C TRPM2 GEN1 CCL4L1 CCNL1 CRELD2 GAB1 TSKU C1orf21 MAU2 FBXO38 CAPN13 KY OSBPL11 KLF6 ARFGAP3 PTPRJ UBE2B GYG1 STEAP4 CASS4 RASSF3 TLR4 FER1L6 ZNF230 LSP1 CD300LB RAB38 P2RY1 EGR1 MISP IL1B JMJD1C TSPYL2 SYNJ1 SEMA5A KIF13B NTNG2 PDE3B MAP3K1 TTPAL CLEC4E ANP32A CYP4F11 HIVEP3 SH3BP5L ADCY6 TBC1D14 CPPED1 WWTR1 NFKB2 BRWD3 PCF11 RBM39 TNNC1 IFI16 FAM53C LILRA1 SLC11A1 ARHGAP29 MYO7B MAML2 ABLIM1 LGALS1 HM13 RNF111 CD200R1 IGFBP4 MEF2C RESF1 SGTB SRPRA TOR2A BIRC2 FBLN1 TNK1 DCP2 ARHGAP30 MPP1 MAP3K20 TFAP2C PARP8 CHI3L1 KIF21B IFNAR2 VDR P2RY8 DDX39A CYBB EHD1 RLIM JUNB C6orf62 KCNK5 HMGN4 ADAM8 MAX ZNF281 TGFB1 RASA2 SGPP1 EVI2A IFI27 ATP13A3 PER1 AKR1C2 SLC25A19 BANP TNK2 SENP7 PILRA STX12 ZDHHC17 ANKRD9 WFDC3 CXCR1 GLA SKI ITM2C PKNOX1 PGCKA1 CYTIP LYSMD3 IFRD1 CA13 H2AC6 SH3BP1 TECPR2 TMEM260 EMP2 SFMBT2 CD37 CPE IL10RB NHSL2 TLR6 ITPR3 TRAF1 TET3 MIMS1 SYTL5 ABHD17C DDX6 DOCK11 PRELID1 SERINC3 NFE2 ORAI2 COTL1 EDEM1 RHBDL2 VANGL2 ARHGEF2 MAPK14 ARHGAP25 CABYR FCHO1 ARHGEF37 GPX2 FTL RASA3 MUC5AC HHEX DUSP6 FLOT1 ZNF746 VPS29 PACSIN2 ZFAND6 CHURC1 SUDS3 ARHGAP45 PIK3R5 HMGB2 SYK MAFF ARID4A STK40 EIF4A3 IFI30 YTHDF3 NTS FMO3 ANK1 BST1 SOS2 GK CHERP NOTCH3 DENND2C CMTM3 MICAL2 FATE1 TLR2 ID1 S100A16 PSEN1 ARSG GZF1 PLAU PFKFB4 TSHZ2 PADI4 GBP2 SLC25A37 RGL4 NCKAP1 TMEM154 ERBB3 WWC3 MS4A7 RAP2C LPCAT4 UBASH3B SAMSN1 RAD21 CEACAM5 CLOCK ZNF654 KRT19 CWC22 SUPT20H VPS41 RCBTB2 ZNF516 TREM1 SLC25A44 EDIL3 SPAST PSTPIP2 SRF RIT1 TYRO3 SLC36A4 INPP4A AIF1 SLC25A23 SEMA4D LIMA1 C1RL RELA PAPOLA USP4 KIF13A MAOA PELI2 RRM2B CDC42BPA SPRR2F PLAT H3-3A BCL6 SUPT6H LRRC25 SAT1 ATP2B1 LILRA5 F3 OSGIN2 SALL4 KMT2E GPC1 PHC2 PHLDA3 LIMK2 ZNF592 NADSYN1 DENND1C SP110 PPM1F FAM222A GASK1B FHL3 F13A1 GBE1 XPO6 ITGA2 PKN1 PPP1R15B NOP10 TPRN OPA3 PLEKHO1 SOD2 HCK ST8SIA4 ERF ARRDC3 CXCR4 AOC3 ZNF750 EAF1 PTGS2 C19orf38 FOXO3 KLHL21 ACTN1 LCP1 ASS1 ABR SFT2D1 TYK2 IKZF2 GRB2 DOCK2 WTAP GGH GON4L VAV1 CACNA1E CSNK1G2 AGTPBP1 MORF4L2 SCLT1 FREM2 JAK1 TRPM6 AGAP3 CXCR2 NDEL1 GDI1 MX2 NME8 MAP4K4 GNB4 IFITM2 MRAP2 KLK13 PHF20 DHRS7 MSLN LEPROTL1 FAM114A2 JAZF1 SCIMP LTB DNAJB1 GPBP1 C5orf58 ABHD5 CBR3 PDXDC1 CLEC7A CDH23 ARID3A HCLS1 PHACTR1 ZFAND3 S100A9 DBNL TFEC OSBPL7 SLC7A7 ANPEP PLAUR KBTBD2 TCAF1 SNN TRIM7 TNFRSF8 NRM RYBP GAB2 KDM4B BIK SOAT1 RGS14 RNF13 VSIG4 SLC25A13 SCN1B TNFSF15 S1PR4 NHSL3 CDC123 SIGLEC7 CMYA5 ADH5 PPP1R12B CYBRD1 E2F3 RAB15 ERV3-1 BTG2 PREX1 ASAP2 SH2B2 SLC3A2 SNX20 ZFP36L1 CCDC9 OSM AMDHD2 ANKRD13D UBAP1 DYNC1LI1 NCF4 RNF152 CAVIN2 MTMR3 ITGA4 DERL2 OSTF1 TKTL1 CCDC88B GPR160 CSTF2 APH1B SNX13 INPP5D JMJD6 PPP1R13L CTC1 FCGR2C S100A12 SPG21 PLP2 QPCT RNF166 GRAMD1A CDS2 TNFRSF10D RBMS1 MMP25 B3GNT8 INPP5K SLC39A13 APMAP DUOX2 SEC23B RGS3 OAZ2 RB1CC1 CRLF3 SPARCL1 ZNF438 HSPA5 FERMT3 TPD52L1 DOK3 HERPUD2 ORM1 GNG2 S100A8 RMND5A SF3B1 FBXL20 TBC1D17 PTK2B TPM4 MTMR10 EGR3 SLC16A3 CCNE1 TUBA4A SLC22A31 AGO2 CLEC5A FABP5 ESRP2 FUT8 C5AR1 LILRB4 ERN1 CTBS BCORL1 RNF24 NR3C2 PTK6 VNN2 MBP CCPG1 FRY TGOLN2 SCAF11 MSL2 PAN3 ZC3H7A GNAI1 BTK SPOPL C6orf132 ERBIN FKBP1A MATN2 ZNF397 FKBP15 PRDM8 CAMTA2 R3HDM2 RARG CRTC2 CSF2RB TMEM167B CCR5 SUN2 NCKAP1L SSH1 PLXDC1 DPYD NBPF1 KLHL2 LPGAT1 RBPJ KCNAB2 RARB IRAK1 OTULINL CNEP1R1 PRKCD RAB7A PLEKHG3 SNX27 ARAP3 FBLIM1 NGLY1 ANKRD36C UST JAML SENP6 CARD9 MGRN1 STAG2 TNFSF14 KLHL28 HAUS4 RAPGEF1 GNAI3 IQSEC1 KRT40 GIMAP8 ACTB TBXAS1 MCEMP1 ITPR2 NFXL1 ZYX IRS2 SDCBP USB1 PDPK1 HLA-B FHIP2A VHL GINS3 UNC13B RNF175 C5AR2 TMPRSS4 PLS1 TAF1 FLNA RDH10 SH3BP4 SHPK PRMT2IP PLAGL1 MAP3K2 TMEM178B PPP1R10 FOS NPNT SIRPB2 DGKZ IER3 TIAM2 SAMD12 TTC9 RCN3 AGTRAP IKBIP GPT TJP2 BTBD19 CREB1 RPP25 CREBRF ZBED11 TPST2 HDAC5 AQP3 BCLAF1 PTPRG DGLUCY IFNGR2 CSAD ZNF385A LY86 MPZ MOB1A BMP2K CYP2F1 COMP ZNF316 CLDN1 CCND1 MAP2K3 SRBD1 LRPAP1 DENND5A GLIPR2 LILRB3 TRIM29 IDI1 CHST11 NFIL3 TAF7 GABARAPL2 F2R SOX13 FN1 ATP8A1 DEDD2 BMAL2 LETM1 LOXL3 SELENOM DOK1 MED28 BEST1 APIP SF3A1 MOSPD2 MCTP1 STXBP2 ARHGEF12 IL16 NR1H2 ACTR3 TMEM70 SACK1D CD1D GAN PYGM FKBP11 GSDMD TMED5 SHC1 BRAF LRRC8A VILL USP10 MCTP2 CARD16
Column: jmedgenet-2021-108150supp001.xlsx-Tab4_WT_vs_LoF-symbol

Paper: PMC9554030 (part 2 of 2)
